Paper: PMC12469909
Gene lists read by software from the paper's tables and supplementary files (Rummagene). Names were converted to human gene symbols, whatever the organism studied; row order is not kept.

Column: ijms-26-08869.nxml-Table_2-Gene
Genes (9): AHR, AKR1C2, AKR1C3, GAPDH, GPX3, GSR, NDUFA2, NDUFB5, NDUFB7
